Paper: PMC10940829
Gene lists read by software from the paper's tables and supplementary files (Rummagene). Names were converted to human gene symbols, whatever the organism studied; row order is not kept.

Column: szad090.nxml-Table_1-Genes
Genes (39): FGF7 FOS NR2E1 HOXA7 SOX2 IGF1 IER3 NUPR1 SERPINF1 CCN5 IGFBP5 PTGES HOXB6 APOE DUSP1 POU5F1 HOXB7 CTSK MYC IGFBP4 SOX4 MFAP4 GPNMB RARRES2 RARRES1 ADRA1B HOXB5 IER2 GDF15 KLF4 AREG SOST MDK IFNG ADRA1A NEUROG1 CDKN1A TP53 CYP1B1

Column: szad090_suppl_supplementary_tables_s1-s4.pdf-39-Gene
Genes (29): PSAP NPC2 RARRES1 SQSTM1 GPNMB MFAP4 COL14A1 IER2 FTH1 IER3 APOE FTL MDK TGM2 CFD JUN CRLF1 AREG TIMP1 FGF7 LBP CHI3L1 IGFBP4 FOS PTGDS AKR1C1 HTRA1 CTSK IGFBP5

Column: szad090_suppl_supplementary_tables_s1-s4.pdf-39-Gene_1
Genes (30): TIMP1 SOX4 COL14A1 SERPINF1 SOD2 CLU TMEM158 CCN5 CLEC2B RARRES2 GPX4 MMP2 PLK2 CXCL6 ID2 MGP RND3 HTRA1 LUM C11orf96 DCN PHLDA1 CTSL COL15A1 CST3 NAMPT B2M PRG4 PLPP1 GDF15

Column: szad090_suppl_supplementary_tables_s1-s4.pdf-39-Gene_2
Genes (31): LGALS3 MRPS6 CXCL1 APP SLC5A3 CTSD PLIN2 DCN SNX9 COL3A1 ITM2B ZNF503 IFITM3 CXCL12 MMP1 HLA-A RARRES2 GRN NR2F2 BBLN FBLN1 BGN ACSL4 ID3 PHLDA1 ITGA2 FAP TIMP3 CD109 IER2 LY6E

Column: szad090_suppl_supplementary_tables_s1-s4.pdf-39-Gene_3
Genes (29): PDGFRB IFT80 C12orf57 PNRC1 PSAP PLIN2 SDCBP NMB CST3 APOD ITM2B MFAP4 MFAP2 ID1 CCL2 JUNB BGN OSBPL8 EGR1 FABP3 RHOB TFPI2 BTG1 SERPING1 H1-10 ZFP36L1 EDNRA IER3 TNFAIP6
